Paper: PMC9306178
Source: Rummagene, which extracts columns of genes from supplementary tables. Genes are given as human symbols even where the study used another organism, and not in the table's order.

Column: 12967_2022_3517_MOESM7_ESM.xls-Additional_Table_S6-geneSymbol
Caption: the 24 samples, we identified that the salmon (r 2 = 0.64, p = **7**)  Additional file 7: Table S6. The GS values as well as corresponding p values of 1171 genes in the salmon module
Genes (1043): HSPA6 ARAP3 XPO6 FHIP1B METTL3 LASP1 INPP5D TWF2 ZDHHC3 RAC2 SPATA13 TSPO ACAP1 ST3GAL4 SAMD4B SBNO2 RIT1 MYO9B MGAM P2RX1 WAS MAST3 MAP3K11 PRR5 SLC25A34 SLC15A3 FEM1C ZMYND15 MPZ NSMAF ENTPD1 MCM3 TOLLIP ZNFX1 ZMPSTE24 PPTC7 FCHO1 MSRB2 NARF MMD RASSF3 CSNK1D NOD2 SH2B3 RAB20 NIBAN1 CTDSP2 RTF2 MRPL18 LILRB3 MKNK2 RNF38 KLHL8 TGM3 UPF1 OXSR1 IL4R ATP6V0A1 PLEKHO1 RSPH3 GZMK PREX1 PACSIN2 UBR4 CD160 BNIP2 STARD10 TXNIP GOLGA3 MCEMP1 CHMP1A CPEB4 H2AC20 CD99 SLCO4C1 MED30 FAM8A1 DPH3 RNASET2 NCF4 SIRT7 SLC71A2 PEX11G CELF2 GPX4 GAA VASH1 ARID3A ARHGAP24 ARMC7 PSME2 GSK3B SNX27 CYTH4 NMT1 TPST1 ARHGAP27 ACAT2 B4GALT3 GLIPR1 MYO1F TRIM8 NLRC4 EIF3K FAM131A EXO5 FBXL13 HNRNPH1 PLAC8 FAM53C CDA CDKN2D YBX1 SLC39A1 HEG1 GEMIN6 ST3GAL5 KATNIP SLC9D1 SH2D3C DHRS7 FBXL5 MTSS1 VPS37C FRMD8 IGF2R SERPINA1 SF1 NINJ1 SORT1 SLC31A2 CSGALNACT2 RIN3 ATF5 SNX11 MSRB1 IFT20 TMEM59 CCDC28A CKLF RTN3 LGALS3BP PIGY NLRP12 BANP LATS2 FMNL1 PPP6C METTL9 LTB4R IQSEC1 VPS9D1 PPP2R2A PRMT2IP USP9X RAB32 SLC27A3 TSPYL1 MARCKS MAP3K3 FKBP5 GPER1 LAPTM5 KATNB1 LIN37 CLEC4E RNASE6 PITPNA FAM217B GINM1 TFEB DSE MTF1 TGFBR2 TYK2 PDZD8 ZFAND2B FCGRT DGCR2 NGRN HECW2 PRPSAP2 FBXO33 SNRPD2 MPPE1 NPEPL1 MED12 ACP1 ZNF664 ATG7 RPL26 NLRX1 TREM1 RNASEL SCAP LIPA RGS14 TNFRSF1A OTUD5 YPEL5 CIDEB ITGA5 CD14 ERLIN1 ZDHHC19 HNRNPA3 FAM174A SRPK1 FLT3LG FBXO38 HAPSTR1 TIMM23 ZNF106 ATG12 CEACAM4 PSMA5 MAP4K5 BCAT1 CAMKK2 OSGIN1 KIAA0040 PLD1 PTAFR PYCR2 SUGT1 EIF5A TBKBP1 RFLNB CMC2 CERS5 MSL3 ZBTB48 VPS4B HLA-DRB4 TLR7 GNB2 NAAA XRN2 S100A6 RABL3 CA4 ARHGAP15 TXK MRTFA PECR RAB3D GPR84 ZBTB34 NCOA6 HIVEP1 TMEM106C RAB1A CCT8 TARS1 CYBRD1 CUEDC1 PYHIN1 DUSP1 CA5B UBL3 TPD52L2 RFX5 MAPRE3 HSP90AB1 SLC19A1 ZNF319 BCL6 ZNF438 TSPAN2 CSRNP1 HEY1 SH3BP5L TRIB1 DHRSX C7orf25 CSF3R PADI4 MRPL17 UPB1 UBA52 PDSS2 RHOC NCOA4 UBTD1 STAT3 SLC11A1 MAPK3 TARP MTHFS ELL ARPC1A DGAT1 TIPARP ARPC3 RPS6KA5 ACTR2 RHOT1 TOP3A TP53INP2 ZNF281 MEGF9 PTGDR MON1B SET KPNA6 ZXDC ZYX ANP32B RGCC TOMM7 STX6 STX3 PPP1R10 RPS27A FKBP1A KAT6A CKAP4 ST6GALNAC2 PELO PARP4 SSB ACTN4 PSD4 DPEP3 BAZ2B RNF44 ALOX5 ARRDC1 TMEM165 TLR4 CPD PSMC2 DAPK2 PHACTR1 TKT RPL24 DHX34 SSH1 ING2 SPP1 PNKP GDPD3 ABHD4 ARG1 HBP1 MKNK1 RHOG MIDN APOBEC3C PIK3R2 SOS2 TMEM185B ANKS1A S1PR4 LIN7A ULK1 STXBP5 BIN3 EXOSC9 SIRPA SYK PHKA2 TMEM43 COP1 SELENOW ZBED1 MRPL16 OSM TREML4 ANO10 NACC2 KDM4B ARHGDIB SLC50A1 PPM1M APPL2 EFHC2 CD4 OSBPL9 CWC25 ADGRG3 MBTPS1 ENKD1 CCND2 ATP5PD RAB31 JARID2 SIGLEC9 CHRNA10 TIPE2 MXD3 TGFA AFG2B UBR5 LRCH4 LGALS2 FPR1 PLCG1 SLC45A4 SLC25A14 ZNF384 SNX16 ERGIC1 ABI3 DAAM2 TMEM126A SEMA4D HSPBAP1 OXER1 BCLAF3 ZNF516 EFEMP2 TST MTIF3 BASP1 PIK3CD BTF3 S100A4 GSTO1 PTEN TMSB10 PSMB3 TNPO3 RUBCNL MGRN1 IL18RAP CHMP1B PPM1F PGAP6 AKAP13 ZYG11B HLA-DQA1 CDK19 NDUFB3 IRAG2 RSPH14 IL13RA1 IL18R1 ARHGAP19 GCDH TRAT1 KIAA0319 FUT7 ELOB MID1IP1 MTARC1 EXOC3 SLC37A3 PHF21A SRSF2 CHST15 SUPT4H1 CBX4 BCKDK OSTM1 GPI RGS19 CNTNAP3 MIER1 RIPOR2 UFC1 C19orf53 ZNF467 FCER1A ATP6V1A KIF21A FLOT1 VNN2 CHIC2 BCL3 GNG5 PGLYRP1 DENND2D GALNT4 ATP6V1B2 DEDD2 NOP10 LMTK1 UBLCP1 CD82 WIPI1 ALKBH5 RNF24 PDE3B SEC22B ISG20L2 PPP3R1 KLHL21 TMEM121B MANSC1 COL18A1 MBD6 MPZL1 ZNF33B CEP43 MAL CXCL16 RPL12 FGD3 UNKL QTGAL CD93 NUDT18 DYNLL1 AGTRAP PRRC2A ADCY4 CUL1 CLEC4D WBP1L TAF4 AGO4 IMMP1L PRMT5 MMP25 MBOAT7 APOBR G6PD MS4A7 RAP2A SLC44A2 SLC22A4 SNURF THBS3 GATAD2A PCNX1 MAP7D1 CAPNS1 ATP6V1C1 RGL2 FKBP15 RMC1 SFXN5 ARSA CAB39 TXNRD1 ZNF143 DNM2 CASP5 RAB36 UBE2W STX10 TNFSF14 RBM23 GNG10 PPP1R3D NFKBIZ CEACAM3 PSMB10 ROPN1L ETFA LBR CCND3 PLPPR2 B3GNT8 ADAM19 AGTPBP1 MBOAT1 ZFP36 RAB5IF FSCN1 SOD2 TREML2 DOK3 APMAP PRKX PSME3IP1 TBL1X MLF2 KPNA1 ECHDC3 CYB5B DSC2 PGM2 LRG1 CEBPB CLDN9 ANPEP ORM1 PBXIP1 AGFG1 ZNF23 ASAP1 RBM5 NUDT1 AK1 TLR2 F2RL1 PLP2 CDC42EP3 NUMB DNAJC3 SEMA4A RAD21 CYSTM1 PRICKLE4 TMX4 NFYC VCPKMT NFKBIA SPI1 DENND3 STAMBPL1 CORO7 ARFGAP3 TALDO1 SLC25A23 RFTN1 CYBC1 SLC26A8 IFITM2 RAB24 SLC16A5 MAOA TBC1D2 MYL6 IL17RA RNF103 MANBA RAB5A UNC13D OSBPL2 RPS17 UBR2 ARHGAP26 IL1R2 RPL15 NACA APH1B RSAD1 TTLL4 INTS3 EEF1B2 SHKBP1 ZHX2 SAMSN1 RCN2 KIF1B LFNG IRAK4 RBM33 IRF3 CD300LB NUAK2 BUB3 SMARCD2 XKR3 CDK5R1 POLR2C KAT8 GLIPR2 CDK14 TRIM11 SLA KIAA0232 TBC1D14 QPCT IFNAR1 PPFIA1 TBC1D15 HMGB2 LPP GPSM3 LIMK2 PSENEN ATF6 RMDN3 DOK2 PLEKHM1 DENND5A HAUS4 PROK2 TMEM234 RRAGD RPS6KA1 NECAB2 GMIP TMEM230 NOTCH1 TLE3 C1QA CYRIA CALCOCO2 SLC25A6 ATP11B PRKAR1A CHUK CD59 C1RL BEST1 PHTF1 SYTL3 SIPA1L1 TLR8 TMEM131L IGSF6 ANXA11 MAEA NEDD9 PHLPP1 MAK HCLS1 NPC1 ATP6V0D1 SPTLC2 AGPAT2 GLT1D1 PCBP1 SNX10 ORM2 ATG16L2 PDLIM7 SLC6A6 CEBPD SERPINB1 APBB1IP HK3 NOP58 MGST3 XPC SVIL IRAG1 ARL11 NME8 VPS37B USP3 DNAL4 LRRC25 TPCN2 DDAH2 CHCHD3 LPAR2 OSGIN2 C5AR1 ST8SIA4 MRPL28 PGD EP300 F12 MYOF CABLES2 FLOT2 ATP6V0B RABGEF1 KARS1 PHF20 ELF2 FES RNF166 DGAT2 CRK LRRC42 FRAT2 CYB5A ST3GAL2 RBPJ GRK6 PRAM1 MAP3K7CL SMAP2 MAPK13 RTL6 OPLAH MILR1 SOCS3 SLC12A9 MAP4K4 PPP4C RASSF2 ADAM8 AKAP8L KDM5B HNRNPDL HSPA1B SPAG9 ZNF20 UROD PLEKHG3 RXRA POR TLR6 RFX1 SSH2 DOCK5 RAD23B BMX COPB2 TCFL5 DAZAP2 CD48 PRKDC THOC5 H2AZ1 VAV3 RNF149 IFRD2 SLC36A1 STRN4 LITAF DNAJB2 UBALD2 YIPF1 PRDM8 CRIPT ALOX5AP KLF6 SKAP1 TMEM88 CIC TSHZ3 JAML TMEM167B PYCARD SDHAF3 CANT1 OTX1 RPL13 ABCA1 BIN2 SOD1 RNF13 ELAPOR1 IFNGR1 RALB PFKFB2 AKIRIN2 HSPA1L HMGCR PELI2 NPDC1 SMG5 TLK2 KANSL1 PPP1R15A PDK3 CCPG1 TMEM71 CBS TMEM184B TNNI2 KIAA2013 OSCAR CUL4A CRISPLD2 CBX7 PFKFB3 GADD45B GNAI2 CD47 MMP9 SLC22A17 TYROBP ETS2 RIPK3 RASA2 SEPHS2 IMPDH1 PRKD2 USP4 LTB POLR3C ARSG PEAK3 EIF3B NUFIP2 KCND1 LCP1 PLEKHO2 TMEM127 TMCC3 CR1 TLR5 THBD TMEM70 ESYT1 ERO1A PLOD1 DUSP18 PGM1 B4GALT5 TNFRSF10C SMAD4 PRKCD ZNF18 ERH THOC1 LYN HCK NUP153 CTDP1 FGD4 IFNGR2 ABHD16A PRUNE2 MAPK1 ENTPD4 ZDHHC12 SIPA1 OLAH ADM DBNL RBP7 SRSF8 NDUFA6 RGS18 PTBP3 REXO2 PXYLP1 CAPN15 CX3CR1 CERT1 RNF167 SLC49A4 CASP4 LTBR FRAT1 LRP10 IRAK3 PTGDS HTATIP2 ZBTB16 EDEM2 AKR7A2 LANCL1 SLC2A3 SLC35E3 F5 DDX47 TUT7 HNRNPR RABGGTB ITGAM SCYL1 KBTBD2 DGLUCY TOR1A CD2BP2 CD177 COX6C CHMP2A DGKG CNOT3 ACP6 MTX1 AHCTF1 PFKFB4 GRAMD1A SLC9A8 CTSD TGIF2 ABHD2 DYSF DPEP2 NDUFS7 GK EPS15 EXT1 PHC2 FCN1 ATP6V1D EXTL3 RCN1 GBA1 CAMK2G SLC9A1 FHIP2A NABP1 TTPAL HOMER3 EIF4E3 HAX1 WDFY2 TAF12 SH2D1A IFNAR2 ALPL SERPINB8 ZSWIM8 GRPEL2 LPCAT3 ARID3B PTPRE GAB2 GPAT3 ABLIM1 NSMF VNN1 RAF1 MYH9 EPS15L1 CEBPA IMPA2 CORO1A KCNJ2 GNGT2 MICU1 TMEM45B IVNS1ABP FGR ODC1 MCMBP MICAL1 TNFRSF1B MAPK14 FLII RFX2 MOSPD2 DHRS7B COQ2 NDEL1 NUDT16 AQP9 VEZF1 SAP30BP COL9A2 SLCO3A1 RAB43 PAK1 PPP1CB TSEN34 FBXL20 CFLAR HSD17B4 IRS2 DPF2 ZFAND3 PPP2R5A ZNF839 BAZ1A CPEB3 REPS2 KDM3B ZNF586 TMEM120A ZDHHC18 AP2S1 MVP HLA-E PARP16 DGCR6 PEA15 CTNNA1 MOB3A
